Paper: PMC5612969
Gene lists read by software from the paper's tables and supplementary files (Rummagene). Names were converted to human gene symbols, whatever the organism studied; row order is not kept.

Column: 41467_2017_633_MOESM2_ESM.xlsx-Supplementary_Data_1-Gene_Symbol
Caption: RNAi screen with a human shRNA library comprising ∼60,000 shRNAs directed against ∼27,000 human genes**1**  Supplementary Data 1
Genes (912): GPR26, SMG1, SLC43A3, HNRNPH3, SCGB2B2, KAT7, RBM43, ST3GAL5, ANTXR2, GDPD1, NDUFB2, DSEL, TRNP1, TKT, ATP13A3, ACER3, FDPS, MYO19, WDR1, CRADD, HMGN1, ZDHHC3, QSER1, SERPINA10, ADH1B, RGN, MORF4L1, ENDOD1, SEMA3E, ZSCAN20, CELF1, ARID3A, ACTN1, KRABD2, ARHGAP42, FBXL13, ITK, SLC38A2, UBE2Q2, TSGA13, UBE2E1, PLEKHM1, MAPT, MTARC2, COG2, COPS2, WDR93, SNAI1, HOXC11, NOMO3, RAB11FIP3, BICD1, CTRL, TVP23A, SAP30L, NFATC1, CPXM1, KBTBD13, LARP4, ABCD2, TMEM184B, ITPK1, ARSF, ACSM2B, GRIPAP1, NME2, C1QTNF7, ARPC5L, FAM228B, SCYL2, ELP5, SPATS1, NMNAT3, ADARB1, PRORP, KSR2, PRRG4, SLC19A3, NPIPB3, GPR62, CYP8B1, SPTSSA, RAB5A, H2AX, OSTC, AP1AR, ZNF546, TRIB2, CASP1, CLEC6A, METTL25, SCNN1G, MKNK1, ACY1, CRY1, DARS1, TMEM131, RSL24D1, SCNN1D, GABRA5, DYNC1I2, ACACA, GIMAP5, FZD5, BUB1, NEMP1, NPIPB4, SLC71A2, TMPRSS11E, SLC6A19, NHLH1, ATCAY, AKT3, ABCB4, TAS2R38, GCNT1, LRRC45, FAM169A, ULBP3, OR8U3, POU4F1, ASB5, CLTCL1, PPIAL4A, DPYS, EMG1, ARHGEF6, SPPL3, USP6, MGAT4C, ZNF729, NEDD4, COG3, SNRPF, KIT, PSKH1, SEC23A, GPR63, SYNE2, AHCTF1, TMEM25, RBM19, DBH, THOP1, DCTN2, TMCO6, TM2D2, POLD3, NR3C2, FAM53B, ROBO2, LAP3, EPB42, OR2T29, RICTOR, SCD, FCN3, TMEM97, DIDO1, MKNK2, TTLL5, ATP6V1G1, SH3KBP1, FAM171B, PSEN1, ARFGAP1, MT-ND4, KRT10, DNPEP, CCL8, GNAQ, TMEM123, MX1, OCRL, THAP2, PSMA6, NOMO1, PEX1, NLRX1, DNAH17, CACNG4, IL6ST, OSBPL5, THSD4, PRDM12, PRRC2C, CEP104, TRUB1, NEK11, PRG2, CCDC50, RNF112, RPS26, MRPS18C, SLC26A8, CLIC2, PIK3R1, ZNF562, SLC25A24, PSEN2, GPR107, MCM4, ASPA, FASTKD3, MPP1, AKR1B10, PDE1A, BCL3, ADA2, PRKAG1, ASNS, CATSPERB, RPL35A, PPARD, PTEN, RNF20, RSF1, SPA17, ZNF7, DHDDS, RPL7, GLRX, MEPE, EIF2AK2, TACR3, DPH6, SRGAP1, SHISAL1, DACH2, OR2D3, DST, CASP2, EGF, U2AF2, GLO1, FBN3, SRGAP2, NOS1, OR5L1, TDRD7, POF1B, CTPS2, CASP4, AK5, PHF21A, GAR1, KRTAP4-11, IFT20, FRG1, MAP2K6, RHOXF1, TIMCC, STAMBPL1, ZBTB34, IL18RAP, INO80D, TFB1M, MBD5, OFD1, HTN1, PRR4, MKI67, MCHR1, FAM167A, ZNF433, SERPINI2, ENTREP1, MYO1A, LRRC27, DHX9, RANBP3L, ZRANB2, HSPA8, GAPVD1, MT1G, CASD1, WDR91, NANP, NUDT19, ALDH1L1, SPSB2, DOK5, WLS, FOXK2, PCNX4, DCTPP1, DNAH8, HOXB3, LRRC7, MCF2L2, PSG11, CEP72, ATP2B1, RIPK1, MRPL37, TECR, MTMR14, ARMCX4, GPBP1L1, SPAG1, GPHA2, PSMD3, DHX15, PIAS3, ZNF503, LRR1, HSPA4L, CH25H, JADE2, SYNJ1, TMCC1, NPIPB5, RABGAP1L, TRIM69, PCID2, TECTA, PPIAL4D, CHD9, PPAT, NECAB1, MS4A15, MEF2C, PYROXD2, SMG6, HMCN1, HUWE1, CCSER1, RALA, NME1, CAPN12, LHX4, ZNF66, ZNF566, PHTF2, NXF2, ZNHIT6, KRT25, TMEM68, FBXO22, PDE3A, DLX2, BICDL2, CEACAM6, LYRM7, NAGLU, NEUROG1, RDH14, FLT1, AFDN, BTBD9, TAF13, ZNF100, CASP8, RNF213, FLI1, CAPG, ZNF551, FAM227B, SMPD4, TF, AKAP9, ABCC3, AHSA1, GALNT14, DAO, EED, EFEMP1, MRPS7, MED1, PANX1, TRMT9B, NXF2B, MSANTD4, PSMD7, RASGRP3, SSBP2, NOMO2, PADI1, BIVM, TTC1, ENTPD1, RASSF6, CATSPERG, COPA, RPL3, PPP2R1B, FGF12, UROS, ZNF93, DZIP3, UBE2W, USP42, GPAT4, AP3S1, PGAP2, FRMD4B, NFKB1, TM4SF20, MEGF10, RNF146, KANSL1, OR5D18, BTG3, IGBP1, ARHGAP5, CSNK1D, ZNFX1, E2F7, CD80, TAF3, PPFIA4, WAC, SLC22A11, RASGRF2, RAD23B, INTS7, GDF10, KTI12, CNIH2, CEP85, GDF3, DIP2C, ZC3H6, KATNBL1, MMP8, SLC3A2, MMGT1, PRKG1, DOCK3, ITSN1, DICER1, MUC2, PDE7A, NUDT4, HSD17B6, RBM46, SLC29A2, BCAP31, ABL2, RALBP1, GNPDA2, CACNB4, CDH6, RAP2C, BRD4, MT1H, RBMS1, KLF11, CACUL1, PPIAL4G, NOL11, NXT2, EGLN3, PRRG1, SAMD9L, RPL36, ALKBH8, CHD4, DNAI3, SNX32, ZNF318, OR10AG1, BBOF1, PKNOX2, SNX24, PARP8, SLC4A10, CHST9, WNT2B, FCGR1A, DDX19B, POU3F3, FABP2, CREBBP, SRR, UGDH, ZNF511, L3MBTL3, EPHB1, SYT1, NIBAN1, GNB1L, DNAH12, SLC32A1, MTCL2, HYAL4, LGR5, PROM1, OR2T4, FAM9A, YBX1, OR2B3, NAA16, SLITRK6, DNAJB11, TNS3, PTPRR, H2AC16, ZNF260, CEACAM18, RCOR3, IL6R, TMEM54, SCARF2, CALM2, ATP6V0E1, DRC11, AEBP2, FAM3A, PDZRN3, ZDHHC21, TBX4, PDHB, NUDCD3, ITIH2, DOCK5, CNOT8, KIF23, JMJD6, GGCT, PACSIN2, LY75-CD302, DMXL1, SOX8, ANK3, GRN, NPIPB11, EFHB, FMO1, PNPT1, ATP2B2, FBXO36, THAP9, PHF6, VGLL4, GYS2, LGMN, MCM6, HTN3, SMC3, IL16, NCAPH, RB1, ERN1, SLIT3, ATG7, TNK2, EBP, GALNTL6, VPS8, AADAT, DKK2, TERF1, WSCD1, NAMPT, HACE1, USP48, RRS1, CWC15, RAD51B, GMPS, KRT14, ARID1B, VPS33B, DPPA4, NEK6, ERF, SLC22A17, ALDOB, CDH9, COPS8, WIF1, STMN1, BEND7, DIAPH1, CHRNA9, SP110, MGAT5, EHBP1, UQCR10, SZT2, FGF7, OR2T5, PPIAL4C, SIK2, RGS2, DNAJC11, DCP2, FUBP1, KLHL22, TDRD5, ZMYM5, ACVR2A, SYNPR, RREB1, BPIFC, DCAF13, CSMD1, TOR3A, BET1, HGS, ZNF709, TYW3, B3GAT2, ATIC, ZNF326, MYOCD, TUBB4A, TMIE, OXTR, RAB4B, SLC22A10, HTR2A, CLNK, ERC2, ITGB4, SNTB1, DSTYK, DNAH7, INPP5F, TAS2R13, NOVA1, ZNF626, CABLES1, RANBP17, ACSM2A, LTBP3, CENPA, PRR11, CIP2A, WARS1, FSCN1, THY1, HNRNPD, RANBP2, ALPK3, ST6GAL1, AMDHD1, MTA2, EEF1D, DOCK8, CYTH2, POLR2J, TOP2B, PHF7, EHD3, GPRIN3, HTR1F, OR52K2, MTX1, CCDC38, MUC5B, KRT15, DNAJB14, GINS4, BBS2, SFXN1, PHF1, PTH2R, KRT13, SLC1A2, DTWD1, CILP2, ATP11A, NFYB, ATP1A1, LTBP2, EIPR1, SKIC3, GPRASP1, CCDC110, GUCA2B, ABI3BP, CATSPER2, L3MBTL4, NRG2, PRPF38A, HSDL2, PAFAH1B1, ATG4A, TAS2R41, CDH8, PROCA1, KRT222, ST7, RNF10, SNAP23, ZNF17, ANKRD28, GULP1, PDZD4, ZNF257, PAX7, DRG2, COX10, ANPEP, PDCD6IP, RAVER1, TGFBR1, HSPB7, USP44, DOCK11, PINLYP, SBNO2, CDC14B, PRIM1, SEMA6A, CUL1, DENND4C, KATNIP, GPER1, OR5B21, KLHL18, ARSB, DCLRE1A, FNIP2, SLC30A3, GCSAM, GAGE1, MAP4K3, ACOX1, UCN, ACTR3, SMCO2, PTPRK, GLIPR1, DHRS4, DUSP21, DMD, RYR2, CUX1, HMGXB4, ECHDC1, RNF114, STK26, MAD2L1BP, AKR1B15, LPL, EXOC3, ZNF284, SLC25A4, SYCP3, CDKL2, ANKK1, SLC75A1, MEGF11, PI4K2B, VWF, OR52K1, CCT2, LDLRAD1, PTPN2, ZNF99, ABCA3, PDIA3, TENM1, HELZ, TCFL5, SLU7, POU3F2, KIF20A, NHLRC1, SRSF5, THSD7B, ARL11, CLVS1, THAP7, S100A2, TUBB2A, RALGPS2, EIF4B, UNC13D, TNFRSF11B, BLOC1S4, POP1, HRG, MIA3, ZBTB44, HAVCR1, COL11A1, CCDC88A, BSN, DYRK1A, RP2, TEX15, COL21A1, SNED1, VTCN1, AASS, GLB1L3, SFMBT1, CD3G, PDE4DIP, SUCLG2, THAP10, MTUS2, NASP, SLC28A3, PTPN14, SBF2, DYNC1LI2, MPV17L2, COX6B2, EFCAB8, ATP6V0A2, HBG2, CRNKL1, PPIH, ATP11B, INTS11, OR5L2, SLC41A2, MLXIPL, DHRS4L2, ZC3H7A, OGDHL, SERPINB8, FLNB, MCF2L, YWHAQ, SMNDC1, PFN4, METTL24, GTF2I, SEC22C, KRT16, DNM2, LY75, RMDN2, TRDN, ESRRG, ADAT3, RRN3, CDKN1B, HLA-DQB1, ABRAXAS1, SNX5, PSMA7, CIC, IPCEF1, NEK3, KRT17, HNF4G, TMEM151B, GPATCH4, PCYT2, SERPINA9, MIER1, DPY19L4, RPL15, KRT19, LUC7L3, SMAP1, SCAMP4, RABIF, IQCN, NUP155, SPC24, PLXDC1, LEO1, ADGRG4, TOM1L1, PDXK, HAPLN1, ZC3H12C, NT5C2, NSUN3, FRS2, NF1, RASAL2, TAS2R16, SPCS3, MATN1, PRUNE1, CCNQ, PCGF5, PP2D1, SEPHS1, RNF170, MAP4K4, OVCH1, DNAJB6, CNKSR2, ZBTB7C, FBXO5, SCN4B, EMP1, DOCK7, THBS4, PPP2R2A, ADIPOR1, ADHFE1, PPIA, CACNA1S, PGBD3, CCDC69, KCNK3, PLA2G4A, SRSF4, TARDBP, FPR2, GFPT1, OR12D3, MEIG1, EXOC8, OR2C3, MRPS35, PAN3, TBCEL, ADAT1, MATN2, NT5C1B-RDH14

Column: 41467_2017_633_MOESM3_ESM.xlsx-Supplementary_Data_2-Gene_Symbol
Caption: BS-Ctrl(BLM) relative to BS-BLM cells. We studied mRNA levels with the Affymetrix U133 Plus **2**  Supplementary Data 2
Genes (969): WWC1, ZNF266, MAN1A1, PIERCE1, LTAP1, GALNT18, OTULINL, ESCO1, UROS, LMAN1, MYBBP1A, MGST1, MLPH, ARMH3, CHM, ABRAXAS2, KRT34, MFSD2A, BZW2, ZNF529, SLC39A8, PCGF1, ZNF177, PRKCZ, ZCCHC24, GULP1, MBD1, PLEK2, BTRC, STK17B, ROBO3, GAL, ARMCX2, PSTPIP2, STOX2, ACYP1, TSPAN12, PSTK, FGFRL1, DHRS7B, MASTL, ZBTB25, PLK3, AJUBA, CREM, VPS4B, STK26, RGS10, TRIB3, BCL7C, NAV1, WFS1, HDHD2, SMAD7, GALNT10, TGOLN2, SENP3, TJP2, DDX10, ZNF548, DCAF7, RNF126, METTL17, ZBTB44, CELF2, TMED4, HSPG2, SPECC1, FCSK, RCAN3, NMU, FKBP14, NID2, MYO6, RETREG1, FBXL5, CRIPT, TRAF4, LXN, FOXF1, DCLRE1A, LYN, HNRNPA2B1, OSBPL3, WWTR1, SDF2L1, HEATR5B, CGRRF1, ZNF71, KRT8, TCEA2, FBXL7, SMYD4, SEMA7A, DOCK11, INHBB, SERP1, CCDC88A, PRMT5, PNISR, ADIRF, MET, CRAT, RHEB, GPCPD1, LMLN, GNL1, CTIF, MCM9, SFXN5, GPC1, DPY19L3, VPS26B, IGF2BP1, RNFT2, CAMKMT, FAM13B, LRPPRC, WDPCP, CDC42EP1, MPLKIP, CDK5RAP2, PAG1, ASS1, PRXL2A, H2BC11, PHF14, BRAT1, TMEM170B, BCL2L2, UBE2J1, RGS20, FZD7, BMERB1, MAPRE2, IL11RA, ZNG1A, TM9SF1, MSH2, GLMP, CLCN7, CD99L2, GGCT, ITGA7, ZNF532, WRAP53, CTNNBIP1, TMEM150A, DSG2, TMEFF2, ERCC6, CD24, LIN28B, CAP2, H4C11, TMEM120A, WDHD1, KANK2, RP9, RAB30, CDH2, SMAD9, PLAGL2, MLLT10, DCAKD, EDIL3, MDH1, ACOT13, NAB1, SS18, DNER, PPP1R3C, SEMA4F, SETBP1, MSH6, TWIST2, RAB6B, MED28, NAPRT, APPBP2, COL6A1, RSRC1, FBXO16, CLDN11, TEX261, ZNF397, ASNS, IGF2BP3, ERICH5, RELCH, FOSL2, PHF19, FRZB, RPL17, RPS6KA6, STX18, ITGA3, ALKBH8, EFEMP2, EXOSC4, B9D1, CERS1, STYX, SUGP2, GET4, RNFT1, CDKN2C, MCEE, NDE1, FST, CEP70, STRN, ASAH2B, ZNF318, ALDH4A1, SLC35F5, MAFK, FBN2, PARP16, H2BC21, SLC25A23, TSC22D2, PWWP2B, FAS, STAMBP, CLDN1, DESI1, TMEM154, NOP14, PTX3, SCRN1, BID, TIGD1, COX15, ATXN1L, PEPD, SIPA1L2, FRMD4A, GAD1, CHST11, ATMIN, CPNE2, CAB39L, FAM161A, FOXF2, PTCD3, AP5M1, AIMP2, SYNJ2, CDA, PROS1, PON2, HPS3, MRPL43, GEMIN4, TMTC4, TAPT1, ERMP1, SRBD1, EEF1AKMT2, NKX2-1, F11R, CHKA, LGALS8, PROCR, RABEP1, RASSF3, GMPR2, INO80B, MFSD6, STAU2, HOXB6, CHST15, HOXA11, SUPT6H, CYB5D1, MCFD2, CASP8, GGCX, PSME4, GAMT, HMGA2, C11orf71, SELENOH, MAN1C1, CDC42, MAP2K3, NF2, ELP2, RAB15, DNAAF5, RAB36, HPS6, METTL3, CNDP2, CFAP36, MACROD1, RHBDF2, ROR1, METTL9, ITGB8, PREPL, CAMK2N2, PEX6, PIGF, KLHL42, TPRKB, IMPACT, CXXC5, ANKRD33B, FMN2, DPYD, SNX16, TBCD, MTIF2, DPY19L1, POLR3A, ZFAND2A, HAUS3, MLLT6, NEURL1B, POLDIP3, ADAT3, MAP4K3, ARID3A, DTD2, SLC7A2, EXOC6B, SRI, ID2, SFR1, MRPL32, ALMS1, ABHD12, SIAH2, RAB40B, MAP7D2, APCDD1L, C18orf54, PTGFRN, IL17RA, TP53INP1, CD109, SUPV3L1, NTN4, LURAP1L, EMILIN1, EMP2, FOXN2, RAP1GAP2, ZNF395, KIF5C, LGR4, GPR107, RIMKLB, EHBP1, LRRFIP1, PRUNE2, RHOBTB1, MOB1A, RNASEH1, TRAPPC12, SPATA7, EML4, SPTBN1, QDPR, CDCA7L, TTC28, GTPBP4, TMEM40, CD44, PTBP2, SH3RF2, LYAR, IKZF5, GLUL, KDM3A, GDF15, TIMM10B, SMAD4, CTTN, FBXO34, DLGAP5, POLRMT, GSN, LRTOMT, POLE4, TNFRSF11A, FUOM, MATCAP2, NFE2L3, PITPNM3, C1orf56, NRIP1, CCNB1IP1, GALNS, BIRC5, ZC3H12C, ANXA4, BOLA1, FANCF, EIF2A, ZNF638, GPATCH4, PRKD1, ECE2, SLC16A6, RABGAP1L, TGM2, WIPF1, HPS1, HYCC1, TMEM129, CXADR, PSPH, BCKDHB, CUTC, USP48, AUTS2, ZBTB10, ZRANB1, ZNF594, KCTD12, C19orf33, CTDSPL, COL18A1, TIA1, PSMB5, SCARA3, CUL4A, ZNRD2, SINHCAF, CEMIP2, GPC6, RHOQ, ZNF174, ERFE, RAB40C, ATP9A, ENTPD7, SEMA3C, PDE1C, ANKRD16, FAM43B, TACC2, PVR, BCKDHA, TIMP3, OSBPL1A, POLM, CXCL12, EIF4EBP2, TRABD2A, KCMF1, CCAR2, TYSND1, L3HYPDH, RILP, SMCR8, NFIA, SNTA1, IER3IP1, PPM1B, MOK, RNF216, CKAP2L, BDH1, BKGD, SOCS6, DPH1, SOX15, ACAA2, GID4, KIAA0232, ARMC9, BICC1, P3H2, ENPP1, COXFA4, SNAPC3, PAPSS2, PIGN, ASB9, AMPH, ADI1, COLGALT2, DDX5, OXR1, HSPB8, CFD, FAM193A, CMBL, WDR54, PGM2L1, DCUN1D5, IFT27, SPTLC2, CFAP300, MMD, TRIM58, RPRD1A, TMEM178B, USP42, NMNAT2, SOCS5, MSANTD4, SH3BP5, MISO1, MSI2, ING5, CDK19, NUP153, PDP2, CFAP68, PPP1R21, JAM2, SRSF7, PARG, PLEKHA7, DDX21, CC2D2A, PPIG, MED16, FBRSL1, CNKSR2, MCMBP, GAK, TGFA, SNX13, INF2, STXBP6, DUSP11, PIK3R3, IFNAR1, VTI1A, SMCO4, SPOCD1, GSTM3, OLFM1, USP44, QKI, AHR, MRPS17, PHLPP1, TSR1, RBFA, CHLSN, VRK2, SAR1A, CLIP4, ATP6V1D, PTPN18, ZDHHC11, RALA, HELLS, H2AC17, MTUS1, SEC22A, FGFR1, CCBE1, GOLGB1, USP34, PAPOLA, CCDC134, GARRE1, PACRGL, RBP7, ASPNAT, AASDHPPT, TLR4, ZNF184, ERCC1, SH3RF3, JMJD4, GALC, WDR7, TBC1D14, TTLL7, PCYOX1, C4orf46, ETS2, AIG1, PNP, DYNLT3, ABT1, ARHGEF28, LPAR1, BOD1L1, THNSL1, NRDE2, NRBF2, UGT8, ICAM2, UTRN, ITPRIP, ZNF804A, ORC4, RAB11FIP2, EME1, LY6K, PTEN, CFAP251, HSPA4, PCK2, MRFAP1L1, TRIOBP, PSIP1, BCL2L13, GM2A, CABYR, QPCT, INA, GALM, ATP6V1E2, DIXDC1, ACYP2, ZNF654, PHF10, UACA, BORCS8, PLAUR, MBOAT2, ATP6V1G2, NUPR1, PHYHD1, DPCD, FECH, H4C1, MYLK, HDHD5, EEIG2, RTF2, ATP6V1H, CPS1, ALDH1L2, PTPRN2, CTSC, GBF1, ST3GAL5, USB1, SLC7A5, STX4, HYI, TADA2B, ANKMY2, DSC3, RFX2, TMCC1, C7orf25, SFT2D3, CAPG, AP1S2, CYB561, SEMA3A, NMNAT1, TLE2, PPFIA1, NOVA1, TLK1, BLOC1S4, ABCB6, SERAC1, USP40, NISCH, FAM241B, SH3YL1, EPB41L3, BAZ1A, FTH1, MECOM, PIK3C3, KLF16, OXCT1, HS3ST3B1, YOD1, MEX3C, DPYSL3, PSMD9, OGFRL1, EPG5, CREB5, EPB41L5, AIFM2, CD2BP2, AP2B1, BMP7, ZNF232, LMO4, BCAS3, CTXN1, DNAJC21, PPP2R1B, RTTN, NFIC, RGS7, SEPSECS, BLM, PAPOLG, ZNF91, ARHGAP6, DUSP4, NNMT, LEKR1, PARD6G, KBTBD2, EIPR1, SYNC, IQCK, C10orf88, MARCKS, DCTN1, ZNF83, SFXN4, SERTAD4, XPNPEP3, IL7R, COMMD1, PPRC1, COL6A2, TMSB15A, SLCO4A1, MICAL1, GALNT1, ZMYND8, MIER2, GKAP1, PER3, PDCD5, SLC35F2, IL6R, ANO4, NPPB, MALSU1, EGFR, SMAD2, RAB31, MRM3, AVL9, EAF2, CD302, UBXN11, ARL6, LTBP2, WAPL, REL, SYNGR3, PTPRK, DYNC2H1, PRKD3, GPATCH11, CASP4, IL13RA1, FRMD6, RIOK3, SRGAP1, SLC9D1, FAM117B, CXXC1, MPDZ, THRB, H2AC7, CLMP, CBX2, NFKBIA, SYBU, IFT57, ARHGAP23, ADGRG6, LENG1, KCNG1, TLCD3A, ZBED11, MTA3, FHIP2A, CTBP1, CCL2, ANTXR1, STXBP5, CHCHD1, SDC3, ADRB1, DOK1, ERLEC1, ZFP36L2, ITGB5, URI1, MED11, PCGF5, TDRP, FCHSD2, MICAL3, POLR1F, POMT1, TCF3, NOLC1, NAV2, CYP2R1, RRAGD, SHISAL1, AGFG2, TLCD4, UBE2QL1, APH1B, SCO2, CLHC1, PHC1, TMEM18, RAB28, H2AC11, NRP1, NFATC1, FAH, DNAAF9, PEX13, SKA1, DUSP23, PCGF3, CBX7, TXNDC16, AMFR, ZNF652, FAM53A, MME, GMCL1, YIPF4, ABLIM1, ZCCHC4, B3GALT6, CA2, EIF5A2, IGSF3, NUP210, VAMP2, DNAJB12, ASRGL1, CORO2A, NPHP3, AK9, RPP30, PMEPA1, ASB3, VPS54, INO80C, TPGS1, CALM1, FAN1, RNASEH2B, RPS6KA5, PPA2, ZDHHC21, GSTO1, RPL31, FBXO11, FARP1, BEX2, TLCD5, TTC7A, GPSM1, RAP2A, SDC1, RAP1A, CCDC148, ATP9B, TWIST1, CEP72, APOOL, EMB, TTL, BRD10, ACTR3B, DYNC2LI1, THADA, DNAAF4, SMAP1, CSNK1E, GAA, INPP4B, CAMTA2, RBM24, EPHA2, CDC42EP3, RTN1, FYN, CHURC1, TCF7L1, PIGL, PROSER2, KIAA0753, HNRNPLL, F2RL1, PAPLN, MOCOS, MIOS, PGBD3, MORC2, SOS1, SGCB, RPAIN, GMFB, NEGR1, CUL5, PKIA, PAFAH1B1, ARHGAP28, TUBA4A, PPARG, CTBP2, MORN4, MBD2, FDXR, SEMA4B, PLGRKT, PDP1, MRPS12, ACOT1, GFPT1, TMX3, NREP, ZNF114, PPP4R3B, CWF19L2, CDO1, PHKG2, BAZ2B, TPGS2, UBE2Q2, USP54, LETM1, FANCL, LRCH3, CHD1L, P2RX5, TFAP2C, GRPEL1, CLBA1, MAPK8, YAE1, DCAF16, SNX8, CHAC2, BBS9, GNG7, ACP1, DRC9, CFLAR, BBIP1, GPRC5A, TSPAN14, ATRX, FN1, NKAPD1, ITGBL1, FBLN1, PPME1, UBE2D2, PXDN, MDP1, SMIM19, NT5C3A, SLC68A1, SLC17A9, NEURL4, ZIC2, ENTREP1, NUP42, PDLIM7, PRKACA, REEP1, C6orf89
